Source: Rummagene, which extracts columns of genes from supplementary tables. Genes are given as human symbols even where the study used another organism, and not in the table's order.

Genes (10): TWIST1, SNAI2, IKBKB, IKBKG, GAPDH, TNFAIP2, VEGFC, NCAM1, MMP12, CHUK
Column: 12964_2025_2077_MOESM1_ESM.docx-3-Gene

Paper: PMC11827437
